Paper: PMC12206449
Gene lists read by software from the paper's tables and supplementary files (Rummagene). Names were converted to human gene symbols, whatever the organism studied; row order is not kept.

Column: supplementary_material_done_bbaf303.docx-7-GeneSymbol_inner; supplementary_material_done_bbaf303.docx-7-GeneSymbol
Genes (63): ANXA2 ASIP BAIAP2 C17orf107 C2CD4A CD40 CHRNE CLDN11 COL20A1 CPQ CSMD1 DNAH1 DNAH17 DNAI2 EBF2 FEZF2 FOXA2 FSCN2 GAL3ST2 HELZ2 KCNB1 MKS1 MYOM2 NCKAP5 NRXN1 NT5DC2 OTX2 PCDH10 PCDHA1 PCDHA10 PCDHA11 PCDHA12 PCDHA13 PCDHA2 PCDHA3 PCDHA4 PCDHA5 PCDHA6 PCDHA7 PCDHA8 PCDHA9 PLCB4 PRICKLE2 PRTG PSD3 RAMP1 RBFOX3 RBP1 RPTOR SIX3 SLC20A2 SLC2A2 SLPI SPATA2 TCF23 THBD TMEM106A TOX2 TRANK1 WFDC2 WNK4 ZIC1 ZIC4

Column: supplementary_material_done_bbaf303.docx-10-Gene_Symbol
Genes (19): CPQ CSMD1 DNAH1 DNAH17 MYOM2 NCKAP5 NRXN1 PCDH10 PCDHA10 PCDHA11 PCDHA3 PCDHA4 PCDHA6 PCDHA9 PLCB4 PRICKLE2 PRTG RPTOR TRANK1

Column: supplementary_material_done_bbaf303.docx-11-Gene
Genes (20): CPQ CSMD1 DNAH1 DNAH17 MYOM2 NCKAP5 NRXN1 PCDH10 PCDHA10 PCDHA11 PCDHA13 PCDHA3 PCDHA4 PCDHA6 PCDHA9 PLCB4 PRICKLE2 PRTG RPTOR TRANK1
